Paper: PMC12467753
Source: Rummagene, which extracts columns of genes from supplementary tables. Genes are given as human symbols even where the study used another organism, and not in the table's order.

Column: biomolecules-15-01320.nxml-Table_1-Gene
Genes (5): LIAS SLC31A1 ATP7A FDX1 GAPDH
